Paper: PMC11439216
Source: Rummagene, which extracts columns of genes from supplementary tables. Genes are given as human symbols even where the study used another organism, and not in the table's order.

Column: 13567_2024_1378_MOESM1_ESM.docx-0-All_strains_1
Genes (7): C7, CHIA, FABP3, IGLL1, RAB37, RGL1, SOD3

Column: 13567_2024_1378_MOESM1_ESM.docx-1-LD_vs_R_strain_1
Genes (444): A4GALT, ACSL4, ACTB, ACTN1, ADAM33, ADCY7, ADGB, ADGRD2, ADGRG5, ADSS2, AFAP1L2, AGTPBP1, ALCAM, ALDOC, ALOX5AP, ANGPTL4, ANKRD44, ANO4, AOAH, APRT, ARHGAP15, ARHGAP19, ARHGAP25, ARHGAP45, ARHGDIB, ARPC1B, ASB2, ASS1, ATP2A3, ATP6V1C2, ATP6V1G3, AXIN2, B2M, B3GNT4, B3GNT5, BANK1, BCL11B, BFSP1, BIN2, BLK, BTK, BTN1A1, C1QA, C1QB, C1QC, C3AR1, C3orf70, CAMK2D, CARD11, CARMIL2, CASS4, CBL, CCL1, CCL17, CCL19, CCL4, CCL5, CCR2, CCR7, CCR8, CD180, CD1B, CD247, CD38, CD3D, CD3E, CD4, CD48, CD5, CD74, CD80, CD82, CD83, CD86, CD8A, CD8B, CD9, CDC42SE2, CDH2, CDKL2, CDKN1A, CELF2, CENPL, CERS1, CH25H, CHST10, CHST12, CLIC2, CLU, CMTM7, CNN2, CNRIP1, COL14A1, CORO1C, COTL1, COXFA4L3, CPM, CRTAM, CSF1R, CSF2RA, CSF3, CSF3R, CST7, CSTA, CTLA4, CTSS, CXCL13, CYBC1, CYRIA, CYTH1, CYTH4, CYTIP, DCSTAMP, DEF6, DGAT2, DGKA, DGLUCY, DISP3, DLGAP5, DNAH7, DNASE2B, DOCK10, DOCK11, DOCK3, DOK1, DRC3, DUSP10, EHD4, EMP1, ENTPD1, EOMES, ETV7, EVI2A, EVL, EXO1, FAM107B, FAM78A, FANCB, FANCC, FASLG, FBXO32, FES, FGD4, FGL2, FLI1, FLT3, FNBP1, FOXG1, FOXN4, FUT4, FYB1, FYN, GALNT3, GATA3, GDF3, GFI1, GFPT2, GHRH, GMIP, GNG2, GNLY, GPD2, GPR149, GPR171, GPR174, GPR18, GPR34, GPR55, GPR65, GPR82, GPSM1, GRAP, GRK4, GRK6, GRPEL1, GSTM3, GZMA, HAVCR1, HCLS1, HDLBP, HEXB, HIVEP3, HK1, HK2, HOPX, HPSE, HTR7, HTRA1, ICOS, IGSF6, IKZF1, IKZF2, IKZF3, IL10RA, IL12RB2, IL16, IL18R1, IL18RAP, IL21R, IL2RA, IL2RB, IL2RG, IL5RA, INF2, INPP5D, INPPL1, INSRR, IRF1, IRF4, IRF5, ITGA4, ITGB1BP1, ITGB2, ITK, JAK3, JCHAIN, KCNA3, KCNK17, KCNMA1, KIF15, KIF5C, KLHL6, KSR1, LAMP3, LAP3, LAPTM5, LAT2, LBH, LCK, LCP1, LCP2, LGALS3, LIMD2, LIPA, LIPG, LITAF, LPAR5, LPCAT1, LSP1, LY86, LY96, MAFB, MARCO, MAST3, MCTP1, MERTK, MIA3, MICAL1, MID1, MME, MMP9, MOB3C, MPEG1, MRPL22, MRPL40, MRPS22, MRPS7, MT-ATP6, MT-ATP8, MT-CO2, MT-CO3, MT-ND2, MT-ND3, MTURN, MYO1F, MYO1G, NARF, NAV3, NCF2, NCKAP1L, NDC80, NFATC1, NFATC2, NHERF4, NLRC3, NLRC5, NOS2, NPC2, NPR2, NT5C3B, OTUD7A, OTULINL, OXCT1, P2RX5, P2RX7, P2RY12, P2RY13, P2RY6, P2RY8, PAK1, PARVG, PATL2, PDCD1LG2, PDE4D, PDXK, PFKP, PGLYRP2, PIK3AP1, PIK3CB, PIK3CD, PIK3R5, PIK3R6, PIM1, PIP4K2A, PKN2, PLA2G15, PLA2G4A, PLAU, PLCG1, PLCG2, PLCL2, PLD4, PLEK, PLEKHA2, PLPP7, PLXNC1, PMAIP1, PMPCB, POSTN, PPA2, PPM1J, PRDX3, PRIMPOL, PRKCB, PRKCQ, PRR5L, PSTPIP1, PSTPIP2, PTAFR, PTCHD3, PTGS2, PTK2B, PTPN22, PTPN6, PTPN7, PTPRC, PTPRE, RAB44, RAC2, RAP1GAP2, RASGEF1A, RASGRP1, RASSF2, RASSF5, RBBP7, RCSD1, REL, RGS10, RGS14, RGS18, RGS19, RGS3, RHOC, RHOG, RIN3, RNASE4, RNASE6, RNF208, RUBCNL, RUNX1, RUNX3, SAMSN1, SASH3, SAT1, SCAMP1, SCIN, SCPEP1, SEMA7A, SERPINB1, SH2D1A, SH2D1B, SH2D2A, SH3BGRL3, SKAP1, SLA, SLA2, SLC16A3, SLC2A6, SLC46A2, SLC9A1, SMAP2, SMARCB1, SMPD3, SNX20, SPECC1, SPI1, SPIC, SRGN, ST8SIA4, STAP1, STAT1, STK10, STK17B, SYK, SYNGR3, SYTL1, SYTL3, TACC1, TAGAP, TAP1, TAP2, TARP, TBC1D9, TBXT, TEC, TENT5C, THEMIS, THEMIS2, TIAM1, TIFA, TIMM44, TIPE1, TLR4, TMEM268, TMEM68, TMSB15B, TMSB4X, TNFAIP2, TNFAIP8, TNFRSF18, TNFRSF1A, TNFSF13B, TNFSF8, TNIP3, TOR4A, TRAF3IP3, TRAF5, TRAT1, TRIM24, TRPM3, TRPV2, TSPAN15, TVP23A, TXK, UBASH3A, USP35, VLDLR, VRK1, VSIR, WDFY4, XCL1, XCR1, ZAP70, ZYX
